Gene lists read by software from the paper's tables and supplementary files (Rummagene). Names were converted to human gene symbols, whatever the organism studied; row order is not kept.

Genes (12): PDE4D, PITX2, PURA, AUTS2, MECP2, PACS1, MYT1L, KMT2A, ANKRD11, OPHN1, GABRA2, ARID1B
Column: CRIG2024-6009569.nxml-Table_1-Gene

Paper: PMC11390182
